Gene lists read by software from the paper's tables and supplementary files (Rummagene). Names were converted to human gene symbols, whatever the organism studied; row order is not kept.

Genes (5): CANX CD63 CD81 GAPDH KLF15
Column: 13014_2023_2369_MOESM1_ESM.docx-2-Name
Caption: KLF**1**  Additional file 1: Fig. S1. Verification of sEVs after treatment with different oxygen concentrations (HE and NE). (A, B) The concentration of sEVs secreted by cells in different treatment groups was measured by NTA. *P<0.05 vs. CC cells treated with normoxia. (C) The morphology of sEV was observed by transmission electron microscopy (TEM). (D, E) The expression of sEV markers in different CC cells was detected by western blot analysis and quantified. **P<0.01 vs. CC cells treated with normoxia. (F) The expression of HIF-1α after different treatments was detected by western blot analysis and quantified. **P<0.01 vs. CC cells treated with normoxia. (G) Immunofluorescence detects the entry of sEVs into CC cells after PKH67 labeling, red indicates sEVs and blue indicates cell nucleus, scale bar: 20 μm

Paper: PMC10631204
